Paper: PMC4642017
Source: Rummagene, which extracts columns of genes from supplementary tables. Genes are given as human symbols even where the study used another organism, and not in the table's order.

Column: kjim-30-6-873.nxml--Symbol
Caption: expression levels of 80 genes responsible for human stress and toxicity pathways were quantified (**Table 2**)  Gene name and fold change in expression in nine categories of cell damage pathways after NP40 exposureTXNGCLCGCLMGSRGSTP1HMOX1NQO1PRDX1TXNRD1SQSTM1FTH1VEGFAARNTBNIP3LCA9EPOLDHAMMP9 (Gelatinase B)SERPINE1 (PAI-1)SLC2A1ADMTNFRSF10B (DR5)TNFRSF1AMCL1TNFRSF10ACASP1 (ICE)FASATG5ATG7ATG12BECN1ULK1TXNL4BGRB2PARP1 (ADPRT1)PVRRIPK1FAS (TNFRSF6)CCL2 (MCP-1)TNFCRPIFNGIL1AIL-6IL-8TLR4CD40LG (TNFSF5)HUS1CHEK1CHEK2 (RAD53)DDIT3 (GADD153/ CHOP)RAD17RAD9ACDKN1A (p21CIP-1WAF1)MRE11ANBN (NBS1)ATMATRDDB2TP53RAD51GADD45AXPCATF4ATF6ATF6BBBC3BIDDNAJC3DDIT3CALRHSP90AA1HSP90B1 (TRA1)HSPA4 (HSP70)HSPA5 (GRP78)HSPA4L
Genes (60): CALR GSR IL6 TNF BID ATR IL1A BNIP3L PVR IFNG MRE11 ARNT GRB2 ATG7 CA9 HSP90AA1 XPC DDIT3 RIPK1 RAD51 GSTP1 HMOX1 ADM FTH1 ATF6B GCLC GADD45A VEGFA RAD9A DNAJC3 MCL1 CRP BECN1 EPO NQO1 TXNL4B TLR4 FAS TNFRSF1A DDB2 ATF6 TP53 SLC2A1 ATG12 LDHA ULK1 PRDX1 RAD17 ATM TNFRSF10A ATG5 ATF4 GCLM TXNRD1 CHEK1 BBC3 TXN HSPA4L SQSTM1 HUS1
